Paper: PMC9053827
Gene lists read by software from the paper's tables and supplementary files (Rummagene). Names were converted to human gene symbols, whatever the organism studied; row order is not kept.

Column: pone.0267389.s008.xlsx-S1_Table-Gene
Caption: **S1 Table**  Analytical validation of SNV/INDELs using Horizon Discovery reference standards HD780, HD786, and Tru-Q.(XLSX)  Click here for additional data file
Genes (22): ABL1, AKT1, ALK, BRAF, BRCA2, EGFR, FBXW7, FGFR2, FLT3, GNA11, GNAQ, IDH1, IDH2, JAK2, KIT, KRAS, MAP2K1, MET, NOTCH1, NRAS, PDGFRA, PIK3CA
